Source: Rummagene, which extracts columns of genes from supplementary tables. Genes are given as human symbols even where the study used another organism, and not in the table's order.

Genes (6): CYB5R3 DAPK1 GTF2H5 RPL37A SH3RF2 SLC34A2
Column: biomolecules-12-01058.nxml--Gene_Symbol
Caption: In total, 32 sero-responsive clones that encoded 18 independent antigens (**Table 1**)  BLAST results for the nine previously identified antigens identified by CRC CLR patientsIGHG3IGHG2AZFPCYB5R3SLC34A2RPL37ASH3RF2GTF2H5DAPK1

Paper: PMC9406176
